Gene lists read by software from the paper's tables and supplementary files (Rummagene). Names were converted to human gene symbols, whatever the organism studied; row order is not kept.

Genes (9): IFNB1, BDNF, IL11, IL6, LIF, CSF1, ATF3, OSM, SOCS3
Column: jciinsight-10-186646-s127.pdf-13-pSTAT3

Paper: PMC12220938
